Source: Rummagene, which extracts columns of genes from supplementary tables. Genes are given as human symbols even where the study used another organism, and not in the table's order.

Genes (46): AHCY ALDOA ANXA1 ANXA2 ANXA5 ANXA6 ATP1A1 BSG CDC42 CFL1 CLTC EEF1A1 EEF2 ENO1 EZR FLNA GAPDH GDI2 GNAI2 GNB1 GNB2 H4C1 HSP90AA1 HSP90AB1 HSPA8 ITGB1 LDHA LDHB MYH9 PGK1 PKM PPIA PRDX1 PRDX2 RAB1A RAB7A RAN SLC3A2 TPI1 UBA1 VCP YWHAB YWHAE YWHAG YWHAQ YWHAZ
Column: ZJEV_9_1785746.nxml--Top_100_EV_markers_in_sEVs
Caption: among the top 100 most commonly reported EV proteins in these databases (Figure 7(c), **Table 4**  Protein list of human brain sEVs and lEVs matched to top 100 markers in Exocarta, Vesiclepedia, and EVpediaInEVpediaPRDX6HBA1TUBB4BGSTP1PGAM1EIF4A1

Genes (8): CD81 CD9 FLOT1 GNAS H4C14 H4C2 RAC1 RHOA
Column: ZJEV_9_1785746.nxml--Unnamed_1

Genes (9): ACTG1 ANXA4 ARF1 HSPA1A MVP RAB14 SLC16A1 TKT TUBA1B
Column: ZJEV_9_1785746.nxml--Unnamed_4

Genes (8): ANXA7 H4C15 H4C4 H4C5 H4C8 H4C9 HSPA5 LMNA
Column: ZJEV_9_1785746.nxml--Unnamed_5

Genes (6): EIF4A1 GSTP1 HBA1 PGAM1 PRDX6 TUBB4B
Column: ZJEV_9_1785746.nxml--Unnamed_6

Paper: PMC7480582
